Paper: PMC11936839
Gene lists read by software from the paper's tables and supplementary files (Rummagene). Names were converted to human gene symbols, whatever the organism studied; row order is not kept.

Column: FSN3-13-e70123.nxml-TABLE_2-Targets
Genes (6): EGFR, ESR1, HIF1A, HSP90AA1, SRC, TNF
